Gene lists read by software from the paper's tables and supplementary files (Rummagene). Names were converted to human gene symbols, whatever the organism studied; row order is not kept.

Genes (8): CCL20, CCL5, CCR6, CCR7, CD4, CD8A, CXCL11, CXCR3
Column: 20030137.nxml--Antibody
Caption: cells were identified. In addition, sections of suitable tissues were used as positive controls (**Table I**)  Technical Details of Antibodies Used in Immunohistochemical StudyCCR6CCR7CXCR3CCL20CCL5CXCL11CD3CD4CD8CD45ROCD1a

Paper: PMC2193776
